Paper: PMC10985171
Source: Rummagene, which extracts columns of genes from supplementary tables. Genes are given as human symbols even where the study used another organism, and not in the table's order.

Column: Table_1.xlsx-Table_S1-Unnamed_1
Genes (944): FRMD6 IL32 CHRDL2 DPYSL3 VIPR1 VSIG1 EDNRB ARG1 PRTFDC1 FAM107A SOX2 ITGA2 CA3 TRPS1 MT1X ITIH5 HSPA2 ASB2 SLC26A9 IL13RA2 TRAF5 SPOCK1 TMTC1 TPST2 FHDC1 SIGLEC10 ZNF469 SLFN13 NHS CRYAB NEDD9 FKBP5 USHBP1 ARHGAP6 GLI1 LSS DCLK1 AGR2 PFKP MT1H SLC19A2 SH2D3C TRPC3 NCKAP5 CYP3A5 TLR4 FHOD3 SYTL1 CRTAC1 RPS6KA2 IL7R FBLN5 RGL4 TNNT2 PTGFRN GGTA1 CXCL6 CTSE LGI3 TBX3 PKHD1L1 CNTN3 MGAM AGER CCDC146 PLAG1 CCL5 SIDT1 CFHR3 TNS4 LGI4 CRIP1 DIO2 PLAU TPBG HPGD AQP5 PSD3 RGN ANGPTL7 GNMT DGKG CACNA2D3 EMP2 MEOX1 TNC ACVRL1 DERL3 COL1A1 KCNJ16 NDRG2 SFTA2 WASF3 ANXA3 CD109 BHLHE22 FADS1 ALDH3A1 CPXM2 ABCA3 COL8A2 C1orf21 ADH1B CD38 RELB CAPN13 FPR2 SLCO4C1 SLC1A1 SPOCD1 CLEC4E CEMIP2 GGTLC1 TP63 CLCA2 HLA-DPB1 FAH EMB MSMB HPGDS ROBO1 ITGB4 IL18RAP AFF3 SERPINA3 CHST9 GPRIN2 DUOXA1 MZB1 CXCR3 SERTM1 PPP1R14A ICAM2 MID1IP1 CLDN18 IFITM1 CLDN1 DEPDC7 CAPS ITGA10 LXN FPR1 KDR MMP10 SIGLEC5 B3GNT3 CCL21 FCRL5 DZIP1 RCAN2 PHACTR1 HHIP HSD17B6 MT2A CRISPLD1 CA2 NQO1 FSCN1 REPS2 FCER1A TGFB2 ZNF385A TRAT1 ECRG4 CCR5 SCN4B F2RL3 FAM81B SSPN BPIFB1 COL10A1 LOC728392 CRLF1 TFPI CCK PREX1 LTB SCN1A SLITRK6 AKR1C3 CGN TENT5B GPM6B NTN1 CFAP251 VCAM1 EBP RGS5 SNTN NECAB1 GPNMB MDK TIMP4 VSIR USP13 NDRG4 GZMK PROK2 TFCP2L1 MFAP2 IGLL5 PFKFB2 CYP3A4 LTBP1 GALNT6 TIGIT HLA-DRB4 LRRC32 SDC1 PRX LIMCH1 SCD NHERF1 LIFR CLDN5 MMP12 SLAMF7 DRC12 DSG3 TDO2 SH3BP5 ALOX15B NPC1 AASS TMEM98 SPP1 FAP SFRP2 PGM2L1 CCDC80 ZNF331 CD79A SOX4 THBS2 ADHFE1 TYMS AMPD1 SYT15 INSIG1 ARHGEF26 SAMD11 IRS2 CCDC3 NRGN SLCO2A1 SULT1B1 CD2 RSPH1 PMM1 PRR16 ADH1A BMX FCN3 PLK2 BCAS1 CDKN2D CDH2 CXXC5 DGAT2 PMEPA1 DHCR7 RS1 EPAS1 TSPAN11 TSC22D3 ALDH1A3 SULF2 C12orf75 KRT14 LOXL4 SPSB2 IL33 CNN1 SMAGP KLRG2 SFN LPL MUC15 PDK4 SYT8 CD3D SLC44A4 PAPSS2 GJA4 ECHDC3 DDB2 BNC1 MSMO1 SMAD6 PCP4 TMEM97 CXCL13 BCL11A CA4 ABCA13 RPGR ID1 PCDHB14 MPP3 TRIM29 CD163 MYLIP PHLDA3 UCP2 TPPP3 KRT15 PCDH7 SYTL2 FIBIN KRT6A HOPX C1QTNF2 PLEKHA4 CAVIN2 FCHO2 OLFM4 STEAP3 PIR VSTM2L SERPIND1 COL1A2 MGP JDP2 SERPINB3 LY75 PRSS12 OGN SCRG1 TTC39C SPINK5 MS4A2 PARD6B ADAMTS2 ANGPTL2 FADS3 CXCL12 KLF15 FASN TUBB3 CP MYOC SEC14L4 S100A9 BDKRB1 TMEM41B SMOC2 CSRNP1 CRYM EGR2 PNOC TIMP3 COLEC11 IL6R SULF1 TMSB15A DCXR LY6D CXCL14 SLC27A3 RNF144B WWC2 TNFRSF21 C1orf115 ADGRD1 PLA1A ADRA2A SPRR1A CLIC6 GKN2 CD1A SLC19A3 ORM1 TRO PRR15 COL6A3 IDI1 THY1 ALPP ZBTB16 PEG10 NELL2 CYP51A1 CCL11 ITPRIP CFAP263 HTRA4 SASH1 MT1G GLT8D2 STX3 CYBRD1 CXCR1 LEF1 IL18R1 STARD8 FAT1 APOE TSKU DAPK2 HOMER3 HMGCR HMCN1 RTKN2 SORT1 CPE BDKRB2 MMP25 MFSD2A CTNND2 PLA2G4F CCL23 TEK DOCK10 MMP7 NUDT16 KRT5 ARHGAP31 CPA3 MERTK STXBP6 FZD4 FAM177A1 DAPL1 TMEM204 DNM1 MEGF9 CHI3L2 TMEM176B RIPOR2 CHST6 FMO3 MS4A15 CSF3R HECW2 FRZB INHBB CCN5 DAPP1 KLF4 SEMA6A FGR LMCD1 LSP1 CORO6 IL2RB FHL2 IRAK3 SFRP4 TNNC1 COL14A1 KIAA1549 MMP1 DMBT1 OCIAD2 CLEC4D ABCA6 HTRA1 SERPINB4 ISM1 THBS4 DUSP10 IL33R MATN3 CBS NOTCH4 CNR1 CD28 ENC1 GRIA1 CXCR2 MME CDH13 MNS1 STEAP1 SLAIN1 TSPAN7 LCK TOX2 RAMP3 ANKS1A GSDME S100A12 FBLN2 ST6GALNAC1 SFTPA1 PPP2R2B AGR3 RPS27L DUOX1 PDLIM4 APOH HBB LUM MUCL3 RARRES1 SLIT2 DYNLRB2 BEAN1 HYAL1 SHE MT1M IGFBP4 CHI3L1 SYTL4 SCN7A CHRM3 CD74 CYP24A1 FMO5 TLR2 INPP5D FGF13 CEBPD ARHGAP22 ATOH8 PCSK9 COXFA4L3 FANK1 TGFBI TMT1A LAMB1 MMP3 APOBEC3C VSNL1 KCNMB4 CCL19 SELENOW SQLE COL7A1 C1orf210 PLPP2 FNDC1 OTULINL DNALI1 GCNT3 PNMT ANO1 AOC3 SPRING1 GCA IGSF9 DOCK9 SLC27A2 BHLHE41 MT1E LIN7A SLC22A15 RIDA ABCC8 FSTL3 PLPPR4 ZNF436 ODAM CYP4X1 TMPRSS4 PLA2G3 CCL18 AHNAK CCL26 GDF15 PRELP HMGB3 IGFL2 MAOA ITGB8 CD1C SPTSSA ACTN1 KLHL13 C1orf54 PIM2 NFE2 RHOV TRIM2 HPCAL1 KCNK3 TBXAS1 RNASE2 SCG5 IL11 KCTD14 DBN1 RGS18 LRRN1 CYP3A7 UGT1A6 CTH ADRB1 LGALSL DDIT4L SPATA18 ABCC3 FREM1 IL1R2 BNIP3 ACSM3 CCND1 SERTAD4 S100A8 CPXM1 NID1 OCLN SCGB3A1 BACE2 ACSS2 FDXR APLNR SIX1 LCN2 FUT1 SRPX CCR7 AEBP1 ST6GALNAC3 PDZD2 FRY TNFRSF25 CEACAM4 IRAG1 SCGB1A1 MUC20 GIMAP8 PTH1R ZNF521 TNFRSF17 PTPRG CRABP2 EPHB3 LAMP3 OLAH GPR87 FZD5 PTPRZ1 GPX3 TNN IGLL1 PAX9 SELENBP1 RAB7B IL4I1 CXCL9 NPNT VNN2 HTR2B BEX1 MOXD1 SCNN1A RNF182 CTNNBIP1 GREM1 PTCHD1 SCARA3 NICOL1 BCHE SKAP1 MMP13 HLA-DMA SPTBN1 VEGFD COL16A1 RXFP1 ALDH6A1 CDCA7 POSTN INMT IGFBP2 SOSTDC1 IP6K3 CFH KLHDC7B GSTA4 LYPD1 BTNL8 HYAL2 TMEM100 VEPH1 TGFBR3 GATA2 SLN SLC4A11 MUC5B ANG ACSL1 DSC3 PLA2G1B SCGB3A2 CHIT1 MUC16 AQP3 NOSTRIN ADGRF5 DIO3 DEFA4 KL PROM2 GPX8 HMGCS1 SLC45A3 BMAL1 HIF3A CFAP184 LOXL1 ALKAL2 RBP5 SNX25 CD177 CALB2 GOLM1 NPR1 PLLP PLA2G7 B3GNT8 GJB2 CD200 IGDCC4 SCEL SPRY4 KCNJ8 HEY1 CIMIP1 SHANK3 TGFB3 TSPAN8 BMP4 MUC4 PGC TMEM176A PALM2AKAP2 ENPP5 MACC1 RTP4 ELAPOR2 EPN3 BTNL3 EPHA3 ARRB1 FAM167A CARD6 SLCO4A1 ICOS CPB2 SDR16C5 GPR4 CD19 BIK ADAMTS14 APOLD1 SACK1D CPNE5 IGF1 RAI2 EPB41L5 CAMP SERPINB5 NAP1L3 VSIG10 RHBDL2 RAB17 KRT13 TMC5 FAM89A NHERF2 CD3G MAMLD1 CDO1 TMEM45A CTHRC1 SLC6A4 SERPINF1 LTBP2 TREM2 MXRA5 HSPA4L HDC SLC28A3 PRDX6 MGST1 DERA NEBL FGL1 VTCN1 CCBE1 DIRAS3 ACADL RAMP1 TCF21 MYZAP TMEM106C DZIP3 ACE2 LRRC17 ZMAT3 CCDC85A GZMA RALGAPA2 CFI STX11 UNC13B CD302 CALCOCO2 ADM SRXN1 HRCT1 RGS22 S100A2 SLC68A1 OSR2 TNNI2 COL17A1 CFB CYP2F1 CHPT1 LRRK2 TMEM130 ANGPTL1 ZNF385B CYP2S1 USP53 CLIC2 RGS10 FOXC1 LGALS7 CDH3 CTSG ZBBX ERP27 MAP2 LAMC3 ESAM FMN1 ZG16B ADRA1B COMP AGTR1 PRR15L KCTD1 STYK1 ITGBL1 ETV5 NFKBIE ADIPOR2 CPZ ASPN VMO1 CACNA2D2 TACC2 TSHZ2 SLC7A11 LAMA2 GEM SLC39A8 CCL13 LGALS2 TTN EGFL6 RAPGEF5 KIAA0408 FAM162B BTNL9 LRIG3 HSPA12B GPIHBP1 COL24A1 COL3A1 RASGRP1 KCNN4 PTPRB SUSD4 STEAP2 EFNB3 P2RY1 TDRD9 CD27 GAB2 CDKN2A PLXDC1 GLT1D1 FOXF1 PDGFRA MARCKSL1 JCHAIN PHACTR3 HS6ST2 MMP11 KLF9 IFNGR1 SLC39A11 TSPAN1 CD274 SPRR1B SYNDIG1 RHOBTB2 SMO FDPS ITGA7 TXNRD1 PAMR1 GPM6A CD36 ARNT2 PIP5K1B MCCC1 PLTP HLA-DQB2 PTPRM SPOCK2 SERPINI2 TRIM47 MFAP4 S1PR1 ASRGL1 WNT10A CNOT8 GPX7 CD24 AOX1 CDKL2 ZNF683 CTSK IL17RD ACAT2 GABBR2 BLVRB TAMALIN IGFBP7 SLC35F2 LYVE1 COL18A1 HHAT SLC46A2 ADORA3 C2 PEBP4 CXCL10 EYA2 PTGDS GLDN GXYLT2 NME5 MPST PROM1 COL15A1 PLN ADRB2

Column: Table_1.xlsx-Table_S3-Table_S3_IPF_related_genes_screened_by_MR
Genes (179): MYO5C UGGT2 C1GALT1 S100A10 CCDC112 IFI44L PLCL1 SPTLC2 ERP27 TMEM144 RUFY1 ECRG4 LTF C19orf12 PEX5 SLPI PLIN5 IFI6 CTSO LRP1 SNAP29 KDM5A GNG8 C17orf67 PLCB1 PBXIP1 NDST1 SLC25A34 TOMM40L BANP INF2 TNPO3 PNPLA2 OSBPL10 GPATCH1 ZFAND5 SH3GLB2 SMCO4 ARL17B EXTL2 NAAA ZNF385A CD151 CSTA TBC1D8 SFXN3 IRF7 ZBED11 CEP128 PLIN4 CHST2 JMJD1C GSTK1 ADGRE2 CNIH4 SPP1 RAB32 HRAS PRICKLE1 MICU2 LPCAT1 CPNE8 NME7 SCN9A UPB1 BRD2 LMTK3 IL6ST CA13 RTKN2 USP10 SNAPC5 CFAP298 SSBP2 ZMAT4 PNOC ENOSF1 LMNA CAV2 PI3 PPP1R14A ADGRG7 G2E3 PIK3CB TLR2 EEPD1 ITGA5 CEP97 ZNF397 SUMF1 GSN PROSER2 C19orf53 PIK3C2A ATF7IP2 EEF2 RAB11A LIN7A PTGES ZNF404 PRRT3 PRKAR1B AFDN C12orf75 NKG7 TPCN2 TMEM9B ORM1 HERC5 SERPINE2 ITGB1BP1 ARHGAP27 TRANK1 ADCY3 TNFSF4 CCHCR1 OSCAR MPZL3 ZG16B PGGHG BYSL TCTN2 PHOSPHO1 ADAM28 CARM1 STARD3NL RBM17 SESTD1 CPED1 CCDC92 HSD17B13 CDC42 MAN1C1 NSA2 FAM13A NME4 C4orf33 DNM3 SP110 DAGLB CNTRL CCR2 PEX6 ARRDC2 TPM4 MARCHF3 ZNF66 TMEM230 CFAP119 CTSS CLSTN3 ABTB1 SGCB ALDOC MCFD2 STN1 SLC7A9 ZNF85 PAQR6 GP9 SLFN5 COLGALT2 DLL1 ITGA9 MYOF ITGB7 TIMM10 MVB12B THEM4 TP53RK RHPN2 BECN1 HERPUD1 FUOM ZNF516 ZNF697 PLAC9 LAMC1 LHFPL6

Column: Table_1.xlsx-Table_S4-Unnamed_8
Genes (5): PPP1R14A ZG16B LIN7A SPP1 TLR2
